Paper: PMC2630967
Source: Rummagene, which extracts columns of genes from supplementary tables. Genes are given as human symbols even where the study used another organism, and not in the table's order.

Column: v1.xml-Table_1-HEAD_NECK_SUBSITE
Genes (12): BRAF, CTNNB1, NRAS, RET, KRAS, EGFR, HRAS, FGFR3, PIK3CA, CDKN2A, PTEN, STK11
